Paper: PMC4416191 (part 12 of 15)
Gene lists read by software from the paper's tables and supplementary files (Rummagene). Names were converted to human gene symbols, whatever the organism studied; row order is not kept.

Column: 1471-2164-16-S4-S1-S5.xlsx-summary_LUSC-ceRNA
Genes (2347): AARS1, AASDHPPT, ABAT, ABCA1, ABCA3, ABCA8, ABCD3, ABCE1, ABCF1, ABCG2, ABHD10, ABHD11, ABHD3, ABHD4, ABI1, ABITRAM, ABL1, ABLIM1, ACAA1, ACAA2, ACACA, ACAD8, ACADM, ACAT1, ACAT2, ACBD3, ACKR3, ACLY, ACO1, ACP1, ACP2, ACSBG1, ACSL1, ACSL3, ACTMAP, ACTN1, ACTN4, ACTR1A, ACTR1B, ACTR2, ACTR6, ACVR1, ACYP2, ADA2, ADAM9, ADD1, ADD3, ADGRA3, ADGRB3, ADGRG1, ADGRL3, ADGRL4, ADH5, ADI1, ADIPOR2, ADM, ADNP, ADNP2, ADPGK, ADSS2, AEBP1, AFTPH, AGK, AGL, AGO1, AGPAT1, AGPAT5, AHCY, AHCYL1, AHR, AK1, AK2, AKAP11, AKAP12, AKT1, AKTIP, ALCAM, ALDH3A2, ALDH7A1, ALG6, ALG9, ALKBH1, AMD1, AMFR, AMOTL2, AMPD2, ANK2, ANKMY2, ANKRA2, ANKRD10, ANKRD11, ANKRD17, ANKRD27, ANKRD46, ANKRD49, ANKRD6, ANOS1, ANP32E, ANXA4, ANXA6, ANXA7, AOPEP, AP1G1, AP1S2, AP2A2, AP2B1, AP2M1, AP3D1, AP3M2, AP3S2, APBA2, APH1A, APLP2, APMAP, APOLD1, APP, APPBP2, APPL1, APPL2, APTX, AQP1, AQP4, ARCN1, AREL1, ARF1, ARF3, ARF6, ARFGAP3, ARFIP2, ARHGAP12, ARHGAP17, ARHGAP29, ARHGAP5, ARHGDIB, ARHGEF18, ARHGEF2, ARHGEF3, ARHGEF6, ARHGEF7, ARID1A, ARID5B, ARL1, ARL4A, ARL4C, ARL5A, ARMC1, ARMCX3, ARNT2, ARPC1A, ARPC1B, ARPC4, ARPC5L, ASAH1, ASCC3, ASH2L, ASRGL1, ASTN1, ASXL2, ATF1, ATF3, ATF7IP, ATG12, ATG5, ATP10D, ATP1A2, ATP1B2, ATP2A2, ATP2B1, ATP2B4, ATP2C1, ATP6V0E1, ATP6V0E2, ATP6V1A, ATP6V1B2, ATP6V1D, ATP6V1E1, ATP6V1G2, ATP9A, ATRX, ATXN1, ATXN10, ATXN2, AUH, AUTS2, AZIN1, B3GAT1, B4GALT5, BABAM2, BACE1, BAG1, BAG5, BAMBI, BASP1, BAZ1B, BAZ2B, BBS1, BBS10, BBS4, BCAS2, BCHE, BCL10, BCL2L13, BCL6, BCL7B, BCLAF1, BDH2, BECN1, BET1, BEX4, BFAR, BID, BIN1, BLCAP, BLMH, BMAL1, BMERB1, BMI1, BMPR1A, BNIP3, BPGM, BPTF, BRD2, BRD3, BRD4, BSCL2, BSDC1, BTAF1, BTBD1, BTBD3, BTG3, BUB3, BUD23, BZW1, C11orf58, C11orf68, C1D, C1S, C1orf174, C1orf216, C2CD5, C2orf42, C3AR1, C5orf15, C5orf22, C6orf120, C6orf62, C8orf33, C9orf78, CA12, CA2, CAAP1, CAB39, CACYBP, CADM1, CALCOCO2, CALD1, CALM1, CALM3, CALR, CALU, CAMLG, CAMSAP2, CAND1, CANT1, CANX, CAP2, CAPRIN1, CAPRIN2, CAPZA1, CAPZA2, CAPZB, CARHSP1, CASC3, CASD1, CASK, CASP3, CAST, CAT, CAV1, CAVIN1, CBFB, CBR4, CBS, CBX1, CBX3, CBX5, CBX6, CBY1, CCDC28A, CCDC47, CCDC59, CCDC86, CCDC92, CCL2, CCN1, CCN2, CCNB1, CCNC, CCND2, CCND3, CCNG1, CCNL1, CCT6A, CD151, CD163, CD164, CD2BP2, CD302, CD44, CD46, CD47, CD53, CD58, CD59, CD83, CD93, CDC23, CDC25B, CDC42, CDC42BPA, CDC50A, CDH11, CDH2, CDIPT, CDK2AP2, CDKN1A, CDKN1B, CDKN2AIP, CDS2, CDV3, CDYL, CEBPG, CELSR2, CENPF, CENPU, CEP170, CEP350, CEP57, CEP68, CEPT1, CERK, CERT1, CES2, CHCHD3, CHCHD7, CHD1, CHD9, CHFR, CHL1, CHMP1B, CHMP2B, CHMP7, CHN1, CHORDC1, CHST10, CHST12, CHST2, CHSY1, CIAO1, CIAPIN1, CIRBP, CISD1, CKAP2, CKAP4, CKLF, CKS1B, CLASP1, CLASP2, CLCN3, CLDND1, CLEC2B, CLIC4, CLINT1, CLIP2, CLIP3, CLK2, CLK4, CLN5, CLP1, CLSTN1, CMTM6, CNDP2, CNIH1, CNOT2, CNOT7, CNOT8, CNP, CNTNAP1, COASY, COBL, COG2, COG5, COIL, COL1A2, COL3A1, COL4A1, COL4A2, COL4A5, COL5A2, COL6A3, COLEC12, COLGALT2, COMMD10, COMMD3, COMMD8, COMMD9, COMT, COPA, COPS2, COPS4, COPS6, COPS7A, COPS8, COPZ1, COQ10B, COQ2, COQ9, CORO1C, CORO2B, COTL1, COX11, COX7A2L, CP, CPD, CPNE1, CPNE3, CPSF4, CPSF6, CRBN, CREB3L2, CREBL2, CREG1, CRIM1, CRK, CRLF3, CRMP1, CRNKL1, CROT, CRTC3, CRY1, CRYZ, CRYZL1, CS, CSDE1, CSE1L, CSF1R, CSK, CSNK1A1, CSNK1D, CSNK1E, CSNK1G2, CSNK2A1, CSNK2A2, CSRP1, CSTF3, CSTPP1, CTBP2, CTCF, CTDSP1, CTDSP2, CTNNA1, CTNNA2, CTNNBIP1, CTNND1, CTNND2, CTR9, CTSA, CTSF, CTSK, CTSO, CTSS, CUL1, CUL2, CUL3, CUL4A, CUL5, CX3CR1, CXADR, CXCL10, CXCL14, CXCR4, CYB5A, CYB5B, CYB5R1, CYB5R4, CYBC1, CYBRD1, CYFIP1, CYFIP2, CYP51A1, CYREN, CYRIB, CZIB, DAAM1, DAAM2, DAB2, DAG1, DAP, DAP3, DARS1, DAZAP1, DAZAP2, DBF4, DBN1, DBNDD2, DCK, DCLK1, DCN, DCP1A, DCP2, DCPH1, DCTD, DCTN4, DCTN6, DCUN1D1, DDB1, DDHD2, DDIT4, DDOST, DDX17, DDX18, DDX19A, DDX21, DDX23, DDX3X, DDX42, DDX46, DDX47, DEGS1, DEK, DELE1, DENND2B, DENND4B, DENR, DEPP1, DERA, DERL1, DERL2, DEXI, DFFA, DHCR24, DHFR, DHRS3, DHX15, DHX40, DIABLO, DIMT1, DKC1, DKK3, DLAT, DLD, DLG5, DLST, DMTF1, DMXL1, DMXL2, DNAAF5, DNAJA2, DNAJA3, DNAJB1, DNAJB14, DNAJB6, DNAJB9, DNAJC15, DNM1L, DNPEP, DOCK4, DOK5, DPF2, DPM2, DPP3, DPP6, DPP8, DPY19L1, DPY19L4, DPYD, DPYSL3, DR1, DSE, DTNA, DTX4, DUSP1, DUSP14, DUSP22, DUSP6, DUT, DVL3, DYNC1LI1, DYNLT3, E2F3, E2F6, EBAG9, ECHDC1, ECHDC2, ECM2, EDNRB, EEIG1, EFCAB14, EFEMP1, EFHC1, EFHD1, EFHD2, EFNA1, EFNB2, EFS, EGFR, EGR1, EHBP1, EHD4, EI24, EID1, EIF1AX, EIF2AK1, EIF2AK3, EIF2S1, EIF2S2, EIF3A, EIF3B, EIF3J, EIF4B, EIF4E, EIF4EBP2, EIF4G3, EIF4H, EIF5, EIF5B, EIPR1, ELAVL1, ELF1, ELMO1, ELMO2, ELOA, ELOB, ELOC, ELOVL1, EMC1, EMC8, EMP1, ENAH, ENC1, ENDOD1, ENO2, ENPP2, ENTPD6, ENTR1, ENY2, EP300, EPAS1, EPB41L2, EPCIP, EPHA4, EPM2AIP1, EPS15, EPS8, ERBIN, ERCC8, ERGIC2, ERLIN2, ERP29, ESF1, ETF1, ETFRF1, ETV5, EVI2A, EVI2B, EXOC1, EXT2, EXTL2, EZH2, F13A1, F2R, F3, F8, F8A1, FADD, FADS1, FADS2, FAM107A, FAM111A, FAM120A, FAM131A, FAM222B, FAM32A, FAM53C, FAM89B, FAM8A1, FARP1, FBXL12, FBXL5, FBXL7, FBXO21, FBXO28, FBXO3, FBXO34, FBXO9, FBXW11, FBXW2, FCGR2A, FCGRT, FCHSD2, FDFT1, FDX1, FEM1C, FEN1, FEZ2, FHL1, FILIP1L, FIP1L1, FJX1, FKBP1A, FLNC, FLOT1, FMR1, FN1, FN3KRP, FNBP1, FNBP1L, FNBP4, FNDC3A, FNDC3B, FNDC4, FOS, FOXG1, FOXO1, FRYL, FSCN1, FSTL1, FTO, FUBP3, FUCA1, FUS, FUT8, FXR1, FZD3, FZD7, G3BP1, G3BP2, GAB2, GABBR1, GADD45A, GAL3ST4, GALNS, GALNT1, GALNT7, GANAB, GAP43, GAPVD1, GARRE1, GATAD1, GATAD2A, GATD3, GATM, GBE1, GBP1, GBP2, GCA, GCC2, GCLC, GCLM, GCSH, GDI1, GDI2, GEM, GET1, GFAP, GFPT2, GGA1, GGNBP2, GGPS1, GHITM, GID8, GIMAP4, GINS1, GIPC1, GLB1, GLG1, GLIPR1, GLRX, GLRX5, GLUD1, GMFB, GMNN, GNA12, GNAI2, GNAI3, GNB1, GNG12, GNG4, GNPDA1, GNS, GOLGA4, GOLGA5, GOLGA8A, GOLGB1, GOLM1, GOLPH3, GOLPH3L, GOLT1B, GORASP1, GORASP2, GOSR1, GOT1, GOT2, GPATCH8, GPBP1L1, GPD1L, GPI, GPKOW, GPNMB, GPR137B, GPR19, GPR37, GPRASP1, GPRC5B, GPSM2, GPX3, GPX7, GRAMD2B, GRB10, GRB2, GRIA2, GRPEL1, GRSF1, GSDME, GSK3B, GSPT1, GSPT2, GSTA4, GSTM3, GTF2A2, GTF2B, GTF2E1, GTF2E2, GTF2H1, GTF2H5, GTF2I, GTF3C1, GTF3C2, GYG1, GYS1, H1-0, H2AZ2, H2BC21, HABP4, HACD2, HACD3, HADH, HADHA, HARS1, HARS2, HCCS, HCLS1, HDAC1, HDAC2, HDAC3, HDAC9, HDDC2, HDGF, HDGFL3, HDHD5, HDLBP, HEATR1, HEBP1, HECA, HECTD3, HEG1, HELZ, HERC2, HERPUD1, HEXA, HGSNAT, HK1, HLA-DPB1, HLA-DQB1, HLTF, HMBOX1, HMGB2, HMGB3, HMGCL, HMGCR, HMGN4, HMOX1, HNRNPA0, HNRNPC, HNRNPDL, HOMER1, HPRT1, HPS5, HRH1, HS1BP3, HS2ST1, HSD17B11, HSDL2, HSPA2, HSPA9, HSPB8, HSPBAP1, HSPH1, HTATSF1, HYOU1, IBTK, ICE1, ICE2, ICMT, ID2, ID4, IDH1, IDH3A, IER2, IER5, IFI44L, IFIT5, IFNGR2, IFRD1, IFT57, IFT81, IFT88, IGF2BP2, IGF2R, IGFBP3, IGFBP4, IGFBP5, IGSF3, IL10RB, IL13RA1, ILF3, IMPA1, ING3, INHBB, INPP5A, INPP5F, INSIG1, INSIG2, INSM1, IPO9, IQGAP1, IRAK1, IRF9, IRS2, ISCA1, ISOC1, ITFG1, ITGA5, ITGA6, ITGB1BP1, ITM2A, ITM2C, ITPKB, ITPRID2, IVNS1ABP, JADE1, JAG1, JAK1, JAM3, JMJD1C, JOSD1, JPT1, JTB, JUN, JUNB, JUND, KANSL2, KBTBD11, KBTBD2, KCMF1, KCNJ16, KCNJ2, KCTD12, KCTD3, KCTD5, KDELR1, KDELR2, KEAP1, KHDC4, KHDRBS3, KHSRP, KIAA0232, KIDINS220, KIF13B, KIF1A, KIF1B, KIF2A, KIF3B, KIF5B, KIF5C, KIFBP, KLC1, KLF10, KLF2, KLF6, KLHDC3, KLHL2, KLHL21, KLHL23, KLHL9, KMT5B, KPNA1, KPNA2, KPNA3, KPNB1, KRAS, KRCC1, KRR1, KRT10, KYAT3, LAGE3, LAMC1, LAMP1, LAMP2, LANCL1, LANCL2, LAPTM5, LARP1, LARS1, LASP1, LBR, LDOC1, LEMD3, LEPROT, LEPROTL1, LETMD1, LHFPL2, LHFPL6, LIMA1, LIMCH1, LIMS1, LITAF, LMAN2L, LMO2, LMO3, LMO4, LPL, LPXN, LRIG1, LRP1, LRP10, LRP4, LRPAP1, LRPPRC, LRRC17, LRRC40, LRRC41, LRRC59, LRRC8D, LRRFIP1, LRRN3, LRRTM2, LSAMP, LSG1, LSM1, LSM12, LSM14A, LSM5, LTBP1, LUC7L, LUC7L2, LYN, LYPLA1, LYRM1, LYRM2, LYRM4, LYZ, LZTFL1, M6PR, MACF1, MACIR, MACROH2A1, MAD2L1, MAEA, MAFB, MAFF, MAGEF1, MAGI2, MAML1, MAN1C1, MAN2A1, MAN2B2, MANSC1, MAP1LC3B, MAP2, MAP2K1, MAP3K15, MAP3K4, MAP4, MAP4K3, MAP4K4, MAP7D1, MAPK1, MAPK10, MAPK6, MAPRE1, MAPT, MARCHF2, MARCHF3, MARCHF6, MARCHF7, MARCKS, MARF1, MARK3, MARK4, MAT2A, MAT2B, MATN2, MBD1, MBD3, MBD4, MBNL1, MBP, MCAM, MCFD2, MCL1, MCM3, MCM6, MCTS1, MCUR1, ME2, MEA1, MED1, MED13, MED17, MED21, MED23, MED27, MED28, MED4, MEGF9, MEIS1, MEIS2, MEMO1, MEN1, MEPCE, METAP1, METAP2, MEX3C, MFHAS1, MFN2, MFSD1, MGAT1, MGLL, MGP, MGRN1, MID1, MID1IP1, MIEF1, MINPP1, MIS12, MKNK1, MKNK2, MKRN1, MKRN2, MLC1, MMD, MMP2, MMUT, MNT, MOAP1, MOB4, MOCS2, MORC3, MOSPD1, MOXD1, MPC1, MPC2, MPDU1, MPDZ, MPHOSPH6, MPP1, MRC2, MREG, MRFAP1L1, MRM2, MRPL11, MRPL15, MRPL17, MRPL19, MRPL22, MRPL24, MRPL28, MRPL34, MRPL35, MRPL42, MRPL49, MRPL57, MRPL9, MRPS10, MRPS11, MRPS14, MRPS16, MRPS18A, MRPS18B, MRPS2, MRPS27, MRPS35, MRPS7, MRTFB, MRTO4, MS4A4A, MS4A6A, MSMO1, MSN, MSRA, MSRB1, MSRB2, MSX1, MTCH2, MTCP1, MTDH, MTERF1, MTHFD2, MTMR1, MTMR2, MTMR4, MTMR6, MTMR9, MTREX, MTUS1, MX1, MXI1, MXRA5, MXRA8, MYC, MYCBP2, MYD88, MYDGF, MYH10, MYLK, MYO10, MYO1B, MYO6, NAP1L1, NAP1L3, NAP1L4, NAPA, NASP, NAT10, NAV2, NBN, NBR1, NCALD, NCAN, NCBP2, NCK2, NCOA1, NCOA6, NCOR1, NDE1, NDEL1, NDN, NDP, NDRG1, NDRG2, NDRG3, NDRG4, NDUFA10, NDUFA5, NDUFA9, NDUFC2, NECAP1, NECAP2, NEDD8, NEDD9, NEK4, NELL2, NETO2, NEU1, NFASC, NFE2L1, NFIB, NFIC, NFIL3, NGDN, NGLY1, NIBAN1, NID1, NINJ1, NIPSNAP1, NIPSNAP2, NISCH, NKAPD1, NKRF, NKTR, NKX2-2, NLGN1, NLGN4X, NME4, NME7, NOL8, NONO, NOTCH1, NOTCH2, NOVA1, NPC1, NPEPPS, NPLOC4, NPTN, NPTX2, NR2E1, NR2F2, NR3C1, NRAS, NRCAM, NREP, NRIP1, NRN1, NSF, NSFL1C, NSMAF, NSUN5, NT5C2, NT5E, NTRK2, NUAK1, NUCB1, NUDT11, NUDT3, NUDT4, NUP133, NUP153, NUP43, NUPR1, NUSAP1, NXN, NXT2, OAZ2, ODR4, OGA, OGDH, OGFOD1, OLFML3, OPA1, OPTN, ORMDL2, OS9, OSBP, OSBPL11, OSBPL1A, OSBPL8, OSBPL9, OSER1, OSTM1, OTUB1, OXCT1, OXR1, OXSR1, P4HA1, P4HB, PA2G4, PABPN1, PACSIN2, PADI2, PAF1, PAFAH1B1, PAICS, PAIP1, PAK2, PALLD, PANK2, PAPOLA, PAQR3, PAQR4, PARN, PARP1, PARVA, PAX6, PBK, PBRM1, PBX3, PCDH17, PCDH9, PCLAF, PCM1, PCMT1, PCNP, PCYOX1, PCYOX1L, PDCD10, PDCD6, PDCD6IP, PDE4B, PDE6D, PDE8A, PDE8B, PDGFA, PDGFC, PDGFRA, PDHA1, PDHB, PDHX, PDIA6, PDPN, PDXDC1, PDXK, PDZD2, PEF1, PEG10, PELI1, PELO, PEMT, PEPD, PER1, PEX12, PEX19, PEX3, PFDN1, PFKFB3, PFKM, PFKP, PGD, PGK1, PGRMC1, PGRMC2, PHB1, PHC1, PHC2, PHF1, PHF11, PHF2, PHF20, PHF21A, PHIP, PHKB, PHLDA1, PID1, PIGK, PIK3R1, PIN4, PINK1, PIP5K1C, PIPOX, PITPNA, PITPNB, PITPNC1, PJA1, PJA2, PKD2, PKIA, PKN2, PLAT, PLEKHA5, PLEKHB1, PLEKHB2, PLEKHF2, PLLP, PLOD1, PLOD2, PLP1, PLPBP, PLPP1, PLPP3, PLPPR4, PLS3, PLSCR3, PLSCR4, PMM1, PMPCB, PNMA1, PNMA2, PNN, PNO1, PNPO, PNRC1, PNRC2, PODXL, POGK, POGZ, POLA1, POLD3, POLDIP2, POLE3, POLI, POLR2E, POLR2F, POLR2H, POLR2K, POLR3B, POLR3K, POMGNT1, POP4, POSTN, POT1, POU3F2, PPA2, PPCS, PPIC, PPID, PPIF, PPM1D, PPM1G, PPME1, PPP1CB, PPP1R10, PPP1R11, PPP1R12A, PPP1R3C, PPP2CA, PPP2CB, PPP2R2A, PPP2R5C, PPP2R5E, PPP3CA, PPP3CB, PPP4R1, PPP6C, PRAF2, PRC1, PRDX3, PREB, PRELID3B, PREPL, PRKACB, PRKAG1, PRKAR1A, PRKAR2B, PRKD1, PRKDC, PRKRA, PRKRIP1, PRNP, PROM1, PROS1, PRPF19, PRPF4, PRPF40A, PRPS1, PRPS2, PRPSAP1, PRPSAP2, PRR13, PRRC1, PRSS23, PRUNE2, PSAT1, PSD3, PSEN1, PSIP1, PSMA5, PSMD10, PSMD3, PSMD5, PSMD7, PSMD8, PSMD9, PSME3, PSMF1, PSRC1, PTBP1, PTCD3, PTDSS1, PTK2, PTP4A1, PTPA, PTPN11, PTPN13, PTPN4, PTPRE, PTPRF, PTPRK, PTPRM, PTX3, PUM1, PUM2, PUS7, PXDC1, PXDN, PXMP2, PYGB, PYROXD1, QDPR, QKI, R3HDM2, R3HDM4, RAB11A, RAB14, RAB1A, RAB1B, RAB20, RAB21, RAB22A, RAB2A, RAB3GAP1, RAB3GAP2, RAB40B, RAB4A, RAB5A, RAB5B, RAB5C, RAB7A, RAB8A, RAB9A, RABGAP1, RABGEF1, RACGAP1, RAD1, RAD21, RAD23B, RAF1, RAI14, RALA, RALB, RALBP1, RALGDS, RALY, RAMP1, RANBP2, RANBP6, RANBP9, RAP1A, RAP1GDS1, RAP2A, RAP2B, RAP2C, RASA1, RASSF2, RB1CC1, RBBP4, RBBP6, RBBP8, RBL2, RBM12, RBM15B, RBM22, RBM23, RBM25, RBM26, RBM3, RBM34, RBM5, RBM7, RBM8A, RBMS1, RBX1, RCAN1, RCAN2, RCBTB1, RCBTB2, RCHY1, RCN1, RCN2, RDH11, RDX, REEP1, REEP5, REPIN1, RER1, RETREG2, RETREG3, RETSAT, REV1, REV3L, RFC2, RFK, RFTN1, RFX5, RGL1, RGL2, RGPD5, RGS1, RGS19, RGS2, RGS5, RHEB, RHOBTB3, RHOC, RHOG, RHOQ, RHOT1, RIC8A, RIDA, RIN2, RIOK3, RIOX2, RIT1, RLF, RLIG1, RMDN1, RMI1, RNASEH1, RND3, RNF10, RNF103, RNF11, RNF111, RNF13, RNF138, RNF139, RNF14, RNF24, RNF34, RNF38, RNF4, RNF40, RNF44, RNF7, RNH1, RNPS1, RO60, ROBO1, ROCK1, RPA1, RPA2, RPL28, RPN1, RPP30, RPS27L, RPS6KA2, RPS6KC1, RRAGA, RRAGD, RRM2, RRS1, RSAD1, RSBN1, RSL1D1, RSRC1, RSRC2, RSU1, RTCA, RTF2, RTN1, RUBCN, RUFY1, RUFY3, RUSC1, RWDD2B, RYBP, S100PBP, SACM1L, SACS, SAE1, SALL1, SALL2, SAP130, SAP18, SAP30BP, SAR1A, SAR1B, SART1, SART3, SASH1, SATB1, SATB2, SCAMP1, SCARB2, SCCPDH, SCD, SCG5, SCIN, SCN3A, SCNM1, SCP2, SCRN1, SDC2, SDC3, SDC4, SDF2, SDHAF3, SDHC, SDHD, SEC14L1, SEC16A, SEC22B, SEC23A, SEC23B, SEC24A, SEC24B, SEC24C, SEC61A1, SEC63, SEH1L, SELENOT, SEMA5A, SEPHS1, SEPHS2, SEPTIN10, SEPTIN11, SEPTIN8, SEPTIN9, SERBP1, SERINC3, SERP1, SERPINA1, SERPINE1, SERPINH1, SERTAD2, SESN1, SETD1B, SETD3, SETD5, SETX, SF1, SF3A1, SF3A3, SFPQ, SFXN1, SGCB, SGSM2, SGTA, SH2B3, SH3BGR, SH3BGRL, SH3BP4, SH3BP5, SH3GL1, SH3GLB1, SH3YL1, SHC1, SHMT2, SHOC2, SHQ1, SHROOM2, SHTN1, SIAH1, SIDT2, SINHCAF, SLA, SLBP, SLC11A2, SLC12A7, SLC16A1, SLC1A2, SLC1A4, SLC20A1, SLC22A17, SLC24A3, SLC25A12, SLC25A13, SLC25A32, SLC25A36, SLC25A38, SLC25A4, SLC25A44, SLC25A46, SLC26A2, SLC2A1, SLC2A10, SLC30A9, SLC31A1, SLC31A2, SLC35A5, SLC35D2, SLC35E3, SLC38A1, SLC39A1, SLC39A14, SLC39A6, SLC41A3, SLC4A4, SLC6A1, SLC7A5, SLC9A6, SLTM, SMAD1, SMAD2, SMAD4, SMARCA4, SMARCA5, SMARCC2, SMARCE1, SMC4, SMC5, SMC6, SMIM7, SMNDC1, SMPD4, SMS, SMURF2, SMYD2, SNAP25, SNAP29, SNCAIP, SNN, SNRK, SNRPB2, SNRPD1, SNRPD3, SNRPE, SNU13, SNW1, SNX10, SNX11, SNX19, SNX2, SNX27, SNX4, SNX5, SNX6, SOBP, SOCS2, SOD2, SON, SORD, SORL1, SOX11, SOX2, SOX4, SOX9, SP3, SPAG9, SPART, SPECC1L, SPEN, SPG21, SPG7, SPIN1, SPOCK1, SPOP, SPRY1, SPRY2, SPRY4, SPTLC1, SPTSSA, SQSTM1, SRP19, SRP72, SRPK2, SRPRA, SRPRB, SRPX, SRR, SS18L1, SS18L2, SSBP2, SSPN, SSR1, SSR3, SSRP1, ST13, STAG1, STAG2, STAM, STAMBP, STAT1, STAT3, STAU1, STEAP3, STK17A, STK24, STK25, STK38L, STK39, STMN1, STOM, STON1, STX12, STX18, STX4, STXBP1, STXBP3, SUCLG2, SUCO, SUMO1, SUMO3, SUMO4, SUPT16H, SUPT4H1, SUPT7L, SUSD6, SUZ12, SV2A, SWAP70, SYF2, SYNCRIP, SYNE2, SYNGR2, SYNJ2BP, SYPL1, SYT11, TAF11, TAF15, TAF2, TAF7, TAGLN, TAGLN2, TANK, TAOK3, TAPBP, TARDBP, TASOR, TASOR2, TATDN2, TAX1BP1, TBC1D15, TBC1D9B, TBCC, TBK1, TBL2, TBPL1, TCAF1, TCERG1, TCF4, TCFL5, TCIM, TCTA, TCTN3, TDG, TENM4, TENT5A, TERF1, TERF2, TEX2, TEX261, TFB2M, TFE3, TFG, TFRC, TGFB1I1, TGFBI, TGIF1, TGOLN2, THAP11, THAP12, THBS2, THOC2, THTPA, THUMPD1, THY1, TIA1, TIGAR, TIMCC, TIMM10, TIMM13, TIMM17A, TIMM23, TIMP2, TIMP3, TIPARP, TIPRL, TJP1, TJP2, TLCD3A, TM4SF1, TM9SF3, TMBIM1, TMBIM4, TMCO1, TMED2, TMED3, TMED5, TMED7, TMED9, TMEM100, TMEM106B, TMEM109, TMEM123, TMEM127, TMEM131, TMEM135, TMEM14A, TMEM165, TMEM168, TMEM176A, TMEM184B, TMEM230, TMEM248, TMEM255A, TMEM33, TMEM41B, TMEM43, TMEM47, TMEM50A, TMEM50B, TMEM70, TMEM87A, TMEM97, TMEM9B, TMOD1, TMT1A, TNFAIP6, TNFRSF1A, TNFRSF21, TNIK, TNIP1, TNIP2, TNKS2, TNPO1, TNPO3, TNS3, TOB1, TOB2, TOMM20, TOMM70, TOP1, TOP2A, TOPBP1, TOPORS, TOR1A, TOR1AIP1, TOR1B, TP53BP2, TPCN1, TPD52, TPD52L2, TPGS2, TPM4, TPP1, TPP2, TPR, TPST1, TPST2, TPX2, TRAK2, TRAM1, TRIAP1, TRIB1, TRIB2, TRIM13, TRIM2, TRIM22, TRIM24, TRIM27, TRIM33, TRIM37, TRIM44, TRIM8, TRIM9, TRIOBP, TRPS1, TSC1, TSC22D3, TSEN34, TSFM, TSLIG3A, TSN, TSNAX, TSPAN12, TSPAN13, TSPAN14, TSPAN31, TSPAN6, TSPAN7, TSPYL1, TSPYL4, TSR2, TTC13, TTC19, TTC3, TTC4, TUBB2B, TUBB6, TUFM, TULP3, TUT7, TWF1, TXLNA, TXN2, TXNDC15, TXNDC5, TXNIP, TXNL4A, TXNRD1, UBAC1, UBAP1, UBAP2, UBE2A, UBE2B, UBE2D2, UBE2D3, UBE2E3, UBE2G1, UBE2H, UBE2L3, UBE2L6, UBE2N, UBE2Q1, UBE2V2, UBE2W, UBE2Z, UBE3A, UBE3C, UBE4A, UBL3, UBN1, UBP1, UBR5, UFD1, UFL1, UFM1, UGDH, UNC119B, UNC13B, UNG, UPF3A, UPF3B, UQCC1, UQCRB, URI1, URM1, USF2, USO1, USP10, USP13, USP14, USP16, USP22, USP25, USP3, USP33, USP34, USP4, USP47, USP7, USP8, USP9X, UTP11, UTP14C, UXS1, VAMP3, VAPA, VAPB, VAT1, VCAM1, VCAN, VCP, VDAC1, VDAC3, VEGFA, VEZF1, VGLL4, VPS13C, VPS26A, VPS37B, VPS37C, VPS45, VPS4A, VPS4B, VPS52, WAC, WARS1, WASF1, WASF3, WASHC4, WASHC5, WBP11, WBP1L, WBP2, WDR1, WDR19, WDR26, WDR3, WDR41, WDR45B, WDR47, WDR7, WDR73, WDR82, WEE1, WFS1, WIPF2, WIPI1, WIPI2, WNK1, WNT5A, WSB1, WSB2, WSCD1, WTAP, WWC3, XBP1, XKR8, XPC, XPO1, XPO6, XPOT, XRCC5, YARS1, YBX3, YEATS2, YES1, YIPF5, YIPF6, YKT6, YLPM1, YME1L1, YPEL5, YRDC, YTHDC1, YTHDF1, YTHDF2, YTHDF3, YWHAE, YWHAH, YY1, ZBTB11, ZBTB20, ZBTB35, ZBTB38, ZBTB5, ZC3H11A, ZC3H14, ZC3H7A, ZC3HAV1, ZCCHC10, ZCCHC8, ZDHHC14, ZDHHC6, ZDHHC7, ZEB1, ZFAND3, ZFAND5, ZFP36, ZFP36L1, ZFR, ZFYVE16, ZFYVE21, ZHX2, ZIC1, ZKSCAN1, ZMAT3, ZMIZ1, ZMPSTE24, ZMYM3, ZMYM4, ZMYND11, ZMYND8, ZNF106, ZNF12, ZNF140, ZNF146, ZNF148, ZNF189, ZNF195, ZNF207, ZNF22, ZNF26, ZNF263, ZNF266, ZNF274, ZNF292, ZNF302, ZNF331, ZNF395, ZNF410, ZNF43, ZNF532, ZNF544, ZNF562, ZNF580, ZNF587, ZNF606, ZNF611, ZNF665, ZNF706, ZNF83, ZNF91, ZSCAN18, ZWINT, ZZZ3
